Paper: PMC5294815
Gene lists read by software from the paper's tables and supplementary files (Rummagene). Names were converted to human gene symbols, whatever the organism studied; row order is not kept.

Column: 12885_2017_3091_MOESM5_ESM.xlsx-Affected_genes-Gene_Symbol
Genes (177): CEBPB, FGF13, CHRM3, TNFSF9, H2BC5, CAMK1D, FAS, PLAAT3, H4C6, AR, EFNA5, GRIN2C, H2AC14, ADCY9, PDGFA, DUSP6, TUBA8, NOS1AP, TNFRSF10A, PLA2G10, HCFC2, FOSL1, TNFRSF10D, EP300, ITPR1, TRIAP1, H4C16, EGR3, PGF, RGCC, SLC8A1, PLCB1, TUBB6, EGR1, H2BC18, PRKCA, RASAL1, ATP1B1, GNB1, CAMK4, INHBA, NSG1, CASP10, RGS2, GDF15, PPM1D, LIMK1, RAPGEF1, CHRNA4, PTPN11, PRKACB, WNT4, H3C10, BCL6, GNAI3, IL22RA1, NEDD4L, ERBB4, WNT6, MAGI1, EGR2, H2AC16, STMN1, LAMB3, IL7R, H4C9, RRM2B, SRSF6, H2BC9, PCNA, ADRA1B, H2AC15, BTG2, WNT10A, CACNA2D1, CACNB4, CASP8, H2BC15, DCP1B, IRF7, H2BC26, KDR, RIN1, MAPK13, KSR2, MAP3K13, FYN, GIP, BBC3, MAP2K6, MAP3K8, MAP2K5, H2BC21, SLC1A2, H2AC21, ANK3, SFN, FGFR1, PRKCG, MAP3K5, RYR3, FOS, RASD1, TYROBP, STIM1, PRKAR1B, CACNB2, DUSP5, TGFA, H4C15, DDB2, CASP3, TP53INP1, CDK1, CFLAR, H2AC8, RYR2, PTK2B, FDXR, PRDM1, BMP7, H2BC13, PIDD1, TAP1, CXCL8, EGR4, GRK5, TNFRSF14, APP, TNF, EDN2, ATF3, FLNA, H2AC1, GHR, CCNE2, CDKN1A, SESN2, BIRC3, ELK1, MDM2, CCNG2, PRKAB2, RASAL2, H3C15, PTAFR, PTPRK, RNASEL, TIAM1, KLK2, CACNA1C, HSP90AA1, VAV2, ULBP2, PLCE1, IL4R, H2AC17, SHANK2, SESN1, CSF3R, PARD3, TP53I3, PLA2G4D, LIF, GLI2, TGFB3, PLK3, WWOX, H2BC3, WNT7B, RPS27L, MICA, GBP3, RUNX1, TIGAR, VEGFA, IL24

Column: 12885_2017_3091_MOESM4_ESM.xlsx-Trabectedin_6h_vs_control-Gene_Symbol
Genes (1190): DIAPH3, NR4A3, MMP10, CAVIN2, SMYD3, ZNF844, FGF13, FDXR, H2BC3, SPIRE2, ASH1L, E2F7, KIAA1328, METTL8, OTOGL, TMEM8B, PLK2, MTRFR, GGTLC2, PUS10, TIAM1, GMDS, PTAFR, GNAI3, CSMD3, PARD3B, TNF, TMEM151B, ZGLP1, SCFD2, PLK3, ZNF449, GRIN2C, LRRTM1, ITGA9, TPCN1, CDC40, PROCR, CENPT, ITLN2, SDAD1, TMEM42, AMN, HSP90AA1, TINAGL1, GDF15, XKR9, ZNF615, RPH3AL, ADK, DNAJB13, HNRNPU, HM13, CMTR2, RAP2B, H2AC16, PRAG1, SSBP2, MGMT, CXCL8, CDK11A, CROT, PLXDC2, ZNF23, AOX1, HBP1, H2AC14, PAK1IP1, SLA, KIAA1671, ZNF596, KLHL12, RANBP6, MAB21L4, MDM2, EGR1, RUNX1, ASPHD1, TOR4A, CFLAR, HCFC1R1, TNFRSF10A, TANGO6, RTN4R, NOL4L, ETV7, MAGEL2, EDN2, PTPN11, CCNG2, MEGF8, TRIM22, PCCA, MANEA, SNX32, SLC4A4, SLC40A1, TAC1, AAK1, BMAL2, PRAC2, GRHL3, ALG11, CDIN1, GALNT18, IL22RA1, HECA, UBXN8, TRIM36, EID2B, ZNF222, SLITRK1, PSD4, SBF2, ZNF132, TM7SF3, SNX27, GBP3, MICA, MR1, FBXL17, NEBL, ERI2, NCR3LG1, CACNA1C, ADARB1, ADAM12, TMEM243, OLFM1, ATP1B1, ZSCAN30, CATSPERG, ZNF177, POTEI, RFLNB, ZNF224, CCNY, TOR3A, GRN, GABRE, CACNA2D1, LAMB3, PARD3, SAMD11, ZNF658, EGR4, PALLD, LNPK, LGALS8, BBC3, NUPR1, LCA5, ZNF180, MAP2K5, SGMS1, SMCO1, ZFP57, SLC35E3, WNT6, SKAP2, MASP2, PBX3, PLXNA4, RTL9, PSTK, KDM4B, FBXO11, FSTL5, GNL1, EFNA5, SETMAR, RILP, PABIR3, GNB1, TUBB6, SPANXN2, ZFYVE9, SERPINB8, LRRC4, MUC19, MINAR2, RPL10, RABGAP1L, LRAT, MICOS10-NBL1, ZCWPW2, BBX, RIN1, TMEM132B, LAYN, H2BC15, RETSAT, NRXN1, ZFP69B, GHR, KLK2, SUGCT, TNFAIP8, SLC30A1, ZHX2, CDC42BPB, EIF4G3, ZNF260, SESN1, FHL1, MALRD1, SRSF11, METTL18, FAM120A, ERBB4, PALM3, RHEBL1, RECQL5, PLAGL2, MYBL1, HIVEP3, ZNF660, RNFT2, BOD1L1, HEY1, TUG1, SAT1, CEP97, KCNQ5, RHOBTB2, TRAPPC9, ZNF397, LPAR6, ZNF585B, SLC67A2, PIDD1, KBTBD4, SCGB3A1, STAG3, TRIAP1, RAD51B, FRMD3, NPFFR1, ZNF232, ZFP1, SLC26A5, HES6, H1-1, SGPP2, CLEC16A, ELP4, ZNF442, ZNF227, MTO1, MATCAP2, KCNC3, ENTREP2, LDLRAD4, ZNF157, ZNF485, HMGN4, C4B, CDKN1A, UBE2E1, ARVCF, CEACAM1, MLLT6, EXOC4, GUCA1B, DNAJC5, LUZP2, SKIL, MAP3K5, RYR3, TMEM135, ANKRD24, DDX50, KLF16, SPANXA1, MYO16, COQ8A, DUSP11, KATNIP, VAV2, PDK3, ZNF18, DIS3L2, RNF103, TRAPPC13, LGI3, BCL6, RNF222, CDIP1, CMPK2, DNAJB5, MOSPD1, RAB44, RNASEK, HOXA9, ZNF616, ZBTB25, CBX1, MYPN, TGFA, ZNF791, BABAM2, FTSJ3, KLHL27, RAPGEF1, SP9, C21orf58, GLS2, THADA, CNTLN, MTMR3, HTR1E, LY6K, SMOC2, GRIP1, ARIH1, ZIK1, PRIM1, PIERCE2, SAXO6, BCKDHB, MSRA, TRIM7, CCSER1, RPS27L, PGBD2, ZNF823, MORC4, BTG2, LENG9, TMEM65, TXNRD3, ARRDC2, SULF2, CABYR, DNAI3, RGS20, KICS2, SCN8A, ODC1, LDLRAD3, ZFAT, ULBP2, EFNB2, LCN15, TBC1D22A, H3C10, SLC6A13, TAF5L, NEK1, ZNF407, SCAPER, RHOF, STXBP5L, SLC35F3, BTBD9, COL23A1, ERCC4, CENPP, CRYBG2, SUPT3H, DBF4, HMGN5, ZRANB3, CFHR4, CENPQ, KIRREL1, SEPTIN7, SAMD3, CYGB, EYA1, RGS6, CAMK1D, MAFF, TP53INP2, OR51E2, SHANK2, CYB5R2, FRAS1, ATXN1, LACC1, EML4, CEP95, EPHB2, PRSS23, CNPY2, AMZ1, ZNF343, SNX7, LOX, NIBAN1, PLEKHH3, HEBP1, SPATA7, ANKRD36B, OPHN1, CNTN3, GPR52, PCDHGC5, OTP, ABTB1, ST3GAL3, RAB27B, SMOX, SLC2A13, ZNF10, CALCR, USP53, CFAP251, PCNA, ACER2, LARS1, PGBD1, SET, CSTPP1, ZFP37, INKA2, MARK2, RASL10A, MNX1, MBTD1, AZU1, PPP6R1, AP1S3, GDNF, ADAMTS3, ZNF563, WWOX, RNF17, TM4SF1, BRCC3, METRNL, SIPA1L3, CYP26A1, PTPRG, LIF, MAP3K13, UCN3, LRRC2, PTP4A1, ARHGAP26, PDSS2, BAIAP2L2, C3orf52, TMEM184A, ATXN3, TRIM67, H2AC17, ZBTB41, FCRL6, CYP1B1, LYZL4, PKP3, TEP1, BAZ1B, ACAN, NKAIN3, TMEM185B, BBS12, ANKRD36, IPPK, MAGI1, HECTD4, ZNF211, MLYCD, RGCC, NRCAM, C1orf35, NDUFAF2, SESN2, CAMK4, RELL1, LIAS, HERC2, PTK2B, STOM, SENP8, MAP2K6, SHOC1, GPR87, H1-4, TLK2, SMAD9, WDPCP, AQP11, TESC, CCDC90B, HIP1, SLC35E1, SLC32A1, RASAL2, TUBA8, KCNC1, TRIM13, DISC1, TCF4, FMN2, TRIM39, IER2, RIPOR3, INTS6L, NBAS, FBRSL1, L1CAM, SERPINB2, DYNLT3, INHBA, GEM, RYR2, PPM1D, PPL, KSR2, ERC1, TYROBP, FNDC4, ZNF347, CIRBP, NCF4, AR, MAT2A, TTC28, FRY, FANCB, PCDH11X, FBXO22, WNT7B, IL7R, MIMS2, SNX29, MTCL3, ETNK1, ARL15, CCNE2, ZNF45, DHRSX, ATRNL1, CAMTA1, ST8SIA4, ZIM2, TNFRSF10D, DORIP1, DAAM2, TTC7B, CTIF, MNT, TMEM255B, ESCO2, RBFOX1, NRP2, IQCC, ZBTB33, UTRN, TSHZ2, ZNF273, IER3, SLF2, C8orf48, HOXC13, CASD1, H4C15, ARGLU1, SLC12A5, KLHL6, MGAT5, ZNF268, RPP40, GALNT1, LYZL1, FILIP1, C17orf67, CARD16, PRKAR1B, KCNH2, RFPL4AL1, SSC5D, PHF21B, CEP350, H3C15, ZNF155, ZNF681, NAP1L2, RGS2, VEGFA, ENO3, ZNF250, ATCAY, NOL10, ITSN1, ZNF432, SPEN, CSKMT, PLK5, NFIA, IGFBP7, IKBIP, SLC25A34, INSYN2A, AIG1, TBL1Y, NCOR1, C1orf226, WASHC2C, ZMIZ1, PARP9, BRMS1L, AHDC1, WNT10A, SMARCC2, RCOR3, ZNF423, ADCY9, H2BC9, SIX3, DIP2C, BTG3, PHF21A, CMSS1, GNB1L, CD69, CUL4B, CELSR1, PATJ, CHMP3, SQOR, FAS, ZNF787, BRSK2, H2AC21, COL8A2, CDK20, C9orf40, INSM1, DEPDC4, CADM2, C1D, CASP10, PKP4, BIRC3, RRBP1, BLOC1S2, H2AC8, SLC13A2, H1-3, TRAM1, AKAP9, INPP5D, NRXN3, KDR, MYCBP2, SLC1A2, NABP1, CATSPERQ, NUBPL, AREG, DPEP3, CCZ1, MAPK13, CREBL2, POLR3GL, CHADL, STAU2, CCNDBP1, SLC16A10, HMGB1, THAP3, ZNF547, NTRK3, CEP152, PTMA, HNF1A, VTI1A, POU6F2, PACRG, LRBA, SLC60A1, IRGQ, POPDC2, FAAP20, ENOX1, TGM6, ZNF630, TMEM52, TCP11L1, DTWD1, BCAS3, ACKR5, BCORL1, INPP1, DPM3, SLC25A21, CASP3, CNTNAP5, HS1BP3, CACNB4, DPP6, BRWD1, ADRA1B, AMZ2, DYRK3, FYN, KPNA7, AKAP12, ZNF572, BRIP1, H2BC18, CEP68, PTPRC, FTO, IGFL3, ZNF182, WWC1, DNAJC1, TPP1, FAF1, GRK5, SLITRK6, RIMBP3, L2HGDH, KRTCAP3, LEPROT, DUSP6, HMHB1, PDGFRL, HCFC2, FUT8, YBX1, FGFR1, TARP, SPANXC, AHNAK, ZKSCAN1, VPS13B, MTA1, CYP4F3, ZNF671, ZNF77, SAMD8, PDGFA, RPL28, KRTAP13-4, KLF7, CEP128, CMTM8, SRSF6, KLF12, CUX1, FMO4, BMP7, PLA2G4D, CHRNA4, ARHGEF19, ZNF441, TRABD2A, SFSWAP, TNFRSF14, LRRC66, PWWP3B, STK17B, RASAL1, PLCB1, ATF3, DDX17, FOSL1, PMCH, LARGE1, FOS, FBXO38, ST6GALNAC3, HECW2, CYP3A7, PKIG, EPHA4, ASTL, ATXN7L1, RHPN1, TP53INP1, TRPC6, CATSPERD, IGFALS, EXOC5, STK35, SH3KBP1, IL4R, TMEFF2, ITPR1, UBE2E2, TMEM191B, TAF3, IMPA1, SALL4, DRAM1, WDR89, ABCA9, STIM1, VPS53, SOX4, CEBPB, ZNF225, CDK1, ZNF337, DOCK9, ANKRD30A, NR1H4, ZNF248, HP1BP3, GASK1B, SLC35D1, NFATC2IP, ZNF567, AKR1C1, MID1IP1, PLCE1, RCC1, INS-IGF2, RARRES1, ADAMTS7, LIPT2, PHLDA2, ZNF699, PRDM1, AMACR, CDKAL1, PEX12, CCDC149, CASKIN1, FCN3, KAT6B, ELK1, TGFB3, VPS13A, SULT1C4, SPATA13, LIMK1, DPYSL4, SERTAD1, TBC1D5, HOXD9, NAGS, PPP1R9A, GIP, DCP1B, PDK2, STX8, H4C6, MSH3, OLFML2A, H2BC26, CFAP45, SETBP1, DTWD2, NPAT, ACIN1, RFX8, CEP112, EPB41, TSGA10, GPATCH1, CACNB2, GPR183, UPF2, TNFSF9, WFDC2, ENHO, MLLT3, GABARAPL1, ZNF813, EIF3A, ZKSCAN4, SCAI, STMN1, SLFN12, THSD1, VNN2, LMF1, WNT4, SPRR2F, ZFX, EP300, CDH4, ERF, SPRED1, ATG10, CSF3R, MYBPHL, PEAK1, ANKS1B, FLNA, PRKCA, PNPT1, CDK14, SAMD12, RALYL, SLC28A3, DENND1A, SLC52A1, VPS26C, PTPRN2, ZNF419, ANKRD37, DNM3, ZNF585A, ZNF468, FLRT2, ATG14, PTPRT, FARS2, SEC14L2, WSCD2, DDB2, IL24, PLA2G10, IL1RAPL1, PITPNC1, CHRNA5, CDC42EP1, DNAJA4, NECTIN4, NOS1AP, RAB3C, DHRS3, MSL3, PARVG, EPS8, WTAP, GAD1, H4C9, CNOT12, TAF9B, TBL1X, TRPV2, SLC8A1, ANKRD18B, MORN3, ABI2, ATG7, ZCCHC17, PRKCG, KDM4C, SLC35D4, SNX21, SHISAL2B, H2AC1, LYPD5, ANK3, DDIAS, VSX1, IRX2, CCN1, PTPRD, CLK4, PLEC, MOCS3, GPR137B, CCDC85C, TRERF1, TIGAR, REM2, RRM2B, FBXL7, APP, COL25A1, GABRG3, N4BP2L2, TP53I3, FOXA2, CYSRT1, FRYL, AUTS2, NEDD4L, POLH, TAP1, OR51I2, RNF216, PCDH11Y, CSN1S1, PTH2, INVS, MPDZ, TEAD1, CELF4, ASPH, DDR2, MAP3K8, MYOZ3, KLLN, CDV3, SYT11, CCDC80, PGF, THOC2, OR10J5, HLA-DPA1, FUT4, SGCD, ZNF780A, ARHGAP23, SBNO2, H2BC13, EGR3, CLK1, MT1X, VAPB, AADAT, CISD1, DRAXIN, ABLIM2, ZDHHC21, ANKRD11, RGS22, PAPOLG, DOCK1, DQX1, ISCU, GLMN, RAB32, ZSCAN26, CDK13, KIF16B, ALDH7A1, C21orf91, TMOD4, UHRF1, MGAT3, QTMAN, SPC24, PLAAT3, LYG2, C1orf74, TYMS, SMIM3, RUNX3, SPDYE2, RDH10, CDK11B, CARD6, SEMA6D, NFIX, MYO5A, PPP1R14A, CHRM3, DNMT3A, SLIT3, CAMKMT, DRC11, IMMP2L, TCF25, ZNF684, FHIP1A, SPEF1, PRKAB2, PRUNE2, NUDT18, CORIN, SFN, CXXC5, SLC24A3, LPP, CLDN1, ZFYVE28, ZNF610, EVI5, NSG1, ZSCAN20, WDR7, RASD1, GLYCTK, NBEA, POTEM, ARHGAP40, CPLANE2, CRCP, PTPRO, APBA1, PLIN4, B4GALT6, SCGB1A1, CFAP74, DOC2B, CLSTN2, GPHN, EGR2, ARTN, CLMN, TAF15, TEX30, IRF7, COMTD1, TET1, DIAPH2, ANKRA2, NRARP, ZNF20, REPIN1, RBBP5, ZNF239, ELOVL3, FILIP1L, TNS4, RHOBTB1, RINL, SPTLC2, ZNF438, SMOC1, CCN2, SYT1, ZNF540, SRGAP2B, MAD1L1, FAAP24, CNTD1, ARRDC3, NKAIN2, GARNL3, RASSF2, C17orf58, RPTOR, SPIDR, DIAPH1, UGCG, CERS6, ZNF879, FRMD4B, CCDC7, GYPB, CREG1, DPP9, ZNF84, ENOX2, SOCS2, RAB7A, COG5, TPK1, ARB2A, H2AC15, SLX4IP, PLEKHH2, FOXN3, LINGO2, ULK4, CNN1, MACF1, C20orf96, ZHX3, VWCE, FST, KLRG2, EHBP1, THSD4, CIMIP2A, ERC2, FOCAD, FMR1, DYNC1I1, GTF2B, H4C16, ADGRL3, SLC31A1, SORCS2, FAT3, NFIC, PRNP, GIT2, MPZL3, STN1, AGAP1, PRKACB, H2BC5, LDLR, ADGRV1, MYO1A, NR6A1, DYM, ZNF503, PTPRK, ADPRHL1, CASP8, ANO10, SP110, CYP4F2, ZDHHC14, GLI2, H2BC21, TMEM229B, B3GALT1, APBB2, FOXC2, LOC728392, DUSP5, ZNF780B, USP15, RNASEL

Column: 12885_2017_3091_MOESM4_ESM.xlsx-Trabectedin_12h_vs_control-Gene_Symbol
Genes (208): GABRE, SESN1, PTPRO, CDH4, MAPK13, ATF3, POU6F2, UBE2E1, GDNF, SERTAD1, ETV7, PHLDA2, SULF2, TNS4, IL4R, PTPRT, SPMIP2, ERBB4, INHBA, TMEM229B, CCDC171, NECTIN4, TNFSF9, VSIG10L, BCAS3, NTRK3, EGR2, GRIN2C, AREG, ANK1, WWOX, SORCS2, KDR, KLLN, PTPRG, TP53I3, ABAT, PRRG3, ARB2A, HIVEP3, ARHGAP24, PROCR, LCN15, SPANXA1, WSCD2, SPANXC, AIG1, SESN2, AKAP9, RUNX1, ZNF441, MYBPHL, COMTD1, CDKN1A, LARGE1, BTG2, METRNL, SMYD3, CSRNP1, FHIT, MTURN, ANKRA2, TNNC2, PRDM1, MAPT, BABAM2, NUPR1, INPP5D, NRCAM, ULBP1, MUC19, DNAJB13, DQX1, COL8A2, SLC39A11, FRY, FLNC, CCN1, PHLDA1, SAT1, DHRS3, NRARP, CDCA3, MYO1A, MDM2, TTC28, DPP6, GRHL3, SHISAL2B, MYO16, GDF15, ST6GALNAC3, NKAIN2, ABCA12, SIPA1L3, SLIT3, ARVCF, CLSTN2, CDIP1, OR14I1, CPLX2, RFPL4AL1, MSRA, LYZL4, NCR3LG1, IL1RAPL1, PCDH11Y, DPYSL4, MORC4, PIF1, FBXL17, CNN1, RAB3C, CYSRT1, NKAIN3, SFN, SLC16A10, PGF, EGR1, CCN2, CATSPERD, CAVIN2, PIWIL2, PIDD1, ANKRD1, BBC3, FAS, RALYL, KRT17, TMEM132B, EGR4, CYP4F3, ERC2, LINGO2, TM4SF1, MATN3, DRAM1, IMMP2L, CRYBG2, EDN2, LRTM3, DRAXIN, TRAPPC9, SPATA18, FRAT1, LTB, CAMTA1, CD69, PLK2, IER3, SHANK2, CDKAL1, AR, PSRC1, TAP1, CSMD3, PLCH1, TP53INP1, SOCS2, RASAL1, MAMLD1, KSR2, OTP, ABTB1, IL7R, SAPCD2, SLC52A1, ABLIM2, RGS22, WNT4, LAMA3, CNIH3, SLC25A21, CADM2, SERPINB2, LRBA, GLS2, VWCE, PLXNA4, TBC1D5, GLDN, CXCL8, GPR87, DENND1A, RAB9B, PLK3, PARD3B, PPM1D, SLC1A2, HTR1E, FTMT, FDXR, DDB2, SERPINB8, FSTL5, SCFD2, RINL, GYPB, ADAMTS17, TMEM191B, ULK4, GAS2L3, KIF20A, PCDH11X, RBFOX1, CAMKMT, AURKA, NBEA

Column: 12885_2017_3091_MOESM4_ESM.xlsx-Trabectedin_24h_vs_control-Gene_Symbol
Genes (21): GYPB, SPATA18, SLCO3A1, KCNK12, DQX1, MYBPHL, EGR2, C2orf72, CRYBG2, GPR87, NECTIN4, PRSS23, FAM90A7, SLC52A1, VWCE, HES1, TMEM132B, FAM90A1, PROCR, INPP5D, SOCS2
